Paper: PMC10967201 (part 2 of 2)
Gene lists read by software from the paper's tables and supplementary files (Rummagene). Names were converted to human gene symbols, whatever the organism studied; row order is not kept.

Column: 11689_2024_9528_MOESM2_ESM.xlsx-VUS-Gene
Genes (1105): AARS1, AARS2, AASS, ABAT, ABCA1, ABCA2, ABCB7, ABCC8, ABCD1, ABCD3, ABCG5, ABCG8, ACACA, ACAD8, ACADM, ACADS, ACADVL, ACBD5, ACO2, ACP5, ACSF3, ACTA2, ACY1, ADAMTS2, ADAR, ADCY5, ADD3, ADGRG1, ADGRV1, ADK, ADNP, ADSL, AFF4, AFG2A, AFG2B, AFG3L2, AGAP1, AGK, AGL, AHCY, AHDC1, AHI1, AIFM1, AIMP2, AKR1C4, AKT3, ALDH18A1, ALDH4A1, ALDH5A1, ALDH6A1, ALDH7A1, ALDOA, ALDOB, ALG1, ALG11, ALG13, ALG6, ALG8, ALG9, ALMS1, ALS2, AMACR, AMH, AMHR2, AMPD1, AMPD2, AMT, ANK3, ANKRD11, ANKS6, ANO3, AP3B2, AP4B1, AP4E1, AP4M1, AP4S1, AP5Z1, APC2, APP, APRT, APTX, ARFGEF2, ARG1, ARHGAP24, ARHGAP31, ARHGEF15, ARHGEF18, ARID1A, ARID1B, ARNT2, ARX, ASAH1, ASH1L, ASPA, ASPM, ASXL1, ASXL2, ATM, ATP13A2, ATP1A2, ATP2A2, ATP5F1A, ATP6V0A2, ATP7A, ATP7B, ATP8A2, ATPAF2, ATRN, ATRX, AXL, B3GALNT2, B3GALT6, B3GAT3, B3GLCT, B4GALNT1, B4GALT1, B4GALT7, B4GAT1, BAG3, BCAT2, BCKDHA, BCL11A, BCL11B, BCOR, BLK, BMP4, BPTF, BRAF, BRAT1, BRD4, BSCL2, BTD, C12orf57, C19orf12, C2CD3, CA5A, CACNA1A, CACNA1B, CACNA1C, CACNA1D, CACNA1E, CACNA1G, CACNA1H, CACNA2D2, CAD, CAMK2B, CAPN1, CARS2, CASR, CBS, CBX2, CC2D2A, CCDC141, CCDC88A, CCDC88C, CCM2, CCND2, CD320, CDH23, CDK13, CDKL5, CDKN1C, CDON, CEP152, CEP164, CEP290, CEP89, CERS1, CERT1, CFTR, CHAT, CHD1, CHD2, CHD4, CHD8, CHIT1, CHMP1A, CHMP2B, CHRNA2, CHRNA4, CHST14, CHSY1, CIT, CLCN2, CLCN4, CLCN6, CLCNKB, CLDN1, CLDN16, CLN3, CLN5, CLN6, CLN8, CLP1, CLPB, CLTC, CNNM2, CNOT1, CNOT3, CNTN2, CNTNAP1, CNTNAP2, COA7, COA8, COASY, COG1, COG2, COG4, COG5, COG6, COG7, COL11A1, COL11A2, COL18A1, COL2A1, COL4A1, COL4A2, COL4A3, COL4A4, COL6A3, COPA, COPB2, COQ2, COQ4, COQ7, COQ8A, COQ9, COX10, COX15, COX20, COX6A1, COX6B1, COX8A, CP, CPLANE1, CPLX1, CPOX, CPS1, CPT1A, CRAT, CREBBP, CRPPA, CRTAP, CSF1R, CSGALNACT1, CSPP1, CSTB, CTBP1, CTC1, CTDP1, CTNS, CTSA, CTSB, CTSD, CTSK, CUBN, CWC27, CYB5R3, CYP11B1, CYP27A1, CYP27B1, CYP2R1, CYP7A1, CYP7B1, D2HGDH, DAG1, DARS1, DARS2, DBH, DCAF17, DCHS1, DDHD1, DDHD2, DDOST, DEAF1, DENND5A, DEPDC5, DGKZ, DGUOK, DHCR7, DHDDS, DHFR, DHTKD1, DIAPH1, DISP1, DLAT, DLD, DLG4, DLL1, DLL4, DMD, DMXL2, DNA2, DNAJC12, DNM1, DNM1L, DNM2, DNMT3A, DOCK6, DOCK7, DONSON, DPF2, DPH1, DPM1, DPM2, DPYS, DUSP6, DYNC1H1, DYRK1B, EARS2, EDNRB, EEF1A2, EFHC1, EFTUD2, EGF, EGR2, EHMT1, EIF2B1, EIF2B3, EIF2B4, EIF2B5, ELAC2, ELOVL4, ELOVL5, EMC1, EML1, ENPP1, ENTPD1, EP300, EPB41L1, EPG5, EPHA4, EPM2A, EPRS1, ERCC1, ERCC2, ERCC3, ERCC6, ERCC8, ERLIN2, ERMARD, ESCO2, ESR2, ETFB, ETFDH, EVC, EVC2, EXOSC3, EXOSC8, EXT2, EXTL3, FA2H, FAH, FAM111A, FAM20C, FANCI, FARS2, FARSB, FASN, FASTKD2, FAT2, FAT4, FBLN5, FBXL4, FBXO11, FCSK, FDX2, FEZF1, FGD4, FGF12, FGFR1, FGFRL1, FH, FIG4, FKRP, FKTN, FLNA, FOXA2, FOXC1, FOXH1, FOXRED1, FRAS1, FREM2, FTCD, FTL, FUCA1, FUT8, G6PC1, G6PC3, GAA, GABBR2, GABRB1, GABRB2, GABRB3, GABRD, GABRG2, GAD1, GALC, GALK1, GALNT3, GALT, GAMT, GAN, GATA1, GATAD2B, GATM, GBA1, GBA2, GBE1, GCGR, GCH1, GCLC, GDAP1, GFAP, GFM1, GFM2, GHR, GJA1, GJC2, GLB1, GLDC, GLI2, GLIS3, GLRA1, GLRB, GLUD1, GLUL, GLYCTK, GMPPA, GMPPB, GNAS, GNS, GORAB, GOSR2, GPAA1, GPHN, GPSM2, GPT2, GRHL3, GRHPR, GRID2, GRIN1, GRIN2A, GRIN2B, GRIN2D, GRM1, GRM7, GRN, GTPBP3, GUCY2D, GUF1, GYG2, GYS1, GYS2, H1-4, H6PD, HACE1, HADHB, HARS2, HCN1, HDAC8, HEPACAM, HERC1, HESX1, HEXA, HEXB, HGD, HGSNAT, HIBCH, HIKESHI, HK1, HLCS, HMCN1, HMGCL, HMGCS2, HNF1A, HNF4A, HPD, HS6ST1, HSD17B10, HSD17B4, HTRA1, HTT, HYAL1, IARS2, IBA57, IDH2, IDUA, IFIH1, IFT140, IFT172, IGSF10, IL17RD, IMPDH1, INPP5E, INSR, INTS8, IQSEC2, IREB2, IRX5, ISCA2, ISCU, ITPA, ITPR1, JAG1, JAM3, JMJD1C, KANK1, KARS1, KAT6A, KATNB1, KATNIP, KCNA1, KCNB1, KCNC1, KCNC3, KCNH1, KCNH2, KCNH5, KCNJ10, KCNJ11, KCNK4, KCNMA1, KCNN3, KCNQ2, KCNQ3, KCNQ5, KCNT1, KCTD7, KDM6A, KIAA0586, KIAA1549, KIDINS220, KIF11, KIF1A, KIF2A, KIF5A, KIF7, KIFBP, KISS1, KISS1R, KLB, KLF11, KMT2A, KMT2B, KMT2C, KMT2D, KMT2E, KPNA7, KRIT1, L2HGDH, LAMA1, LAMA2, LAMA5, LAMB1, LAMC3, LARGE1, LARS1, LARS2, LBR, LCA5, LEPR, LETM1, LFNG, LHX3, LHX4, LIAS, LIPT1, LIPT2, LMBRD1, LMNB1, LMNB2, LONP1, LPIN1, LRP2, LRPPRC, LYRM4, LYRM7, LZTR1, M1AP, MACF1, MAG, MAGEL2, MAMLD1, MAN2B1, MAPT, MARS2, MAST1, MBD5, MBTPS1, MCCC1, MCOLN1, MDH2, MECR, MED12, MED13L, MED17, MEGF8, MFF, MFSD2A, MGAT2, MGP, MICAL1, MICU1, MIPEP, MLC1, MLYCD, MMAA, MMAB, MMACHC, MMADHC, MMUT, MOCOS, MOCS1, MOCS3, MOGS, MPLKIP, MPZ, MRE11, MRPL44, MRPS22, MTFMT, MTHFR, MTO1, MTOR, MTR, MTRFR, MTRR, MTTP, MYO5B, MYO7A, MYORG, NAA10, NAA15, NADK2, NAGA, NAGLU, NALCN, NARS2, NAXD, NAXE, NBAS, NDE1, NDRG1, NDUFA1, NDUFA10, NDUFA2, NDUFA6, NDUFA9, NDUFAF1, NDUFAF4, NDUFAF5, NDUFAF6, NDUFB11, NDUFB8, NDUFB9, NDUFS1, NDUFS2, NDUFS3, NDUFS6, NDUFS7, NDUFV1, NDUFV2, NECAP1, NEDD4L, NEFH, NEU1, NEUROD1, NEUROG3, NEXMIF, NF1, NFASC, NFS1, NFU1, NGLY1, NHS, NIPA1, NIPBL, NKX2-2, NKX6-2, NOTCH1, NOTCH2, NOTCH3, NPC1, NPHP1, NPHP3, NPHP4, NPRL3, NR3C1, NRXN1, NSD1, NSD2, NSUN3, NT5C3A, NTRK2, NUBPL, NUP62, NUS1, OAT, OCLN, OCRL, OGDH, OPHN1, OPLAH, OSGEP, OTC, P3H1, PACS2, PAFAH1B1, PAH, PANK2, PAPSS2, PARS2, PAX4, PC, PCCA, PCCB, PCDH12, PCDH15, PCDH19, PCK1, PCK2, PCLO, PDE2A, PDE6B, PDGFRB, PDHA1, PDHB, PDHX, PDK3, PDX1, PDYN, PET100, PEX1, PEX10, PEX12, PEX13, PEX14, PEX16, PEX2, PEX26, PEX3, PEX5, PEX6, PEX7, PFKM, PGAP1, PGK1, PGM1, PGM3, PHGDH, PHIP, PHKB, PHKG2, PHYH, PIGA, PIGB, PIGC, PIGG, PIGL, PIGM, PIGN, PIGO, PIGP, PIGQ, PIGT, PIGV, PIGW, PIK3AP1, PIK3CA, PINK1, PITRM1, PKD2, PKHD1, PLA2G6, PLAA, PLCB1, PLCG2, PLD1, PLEKHG2, PLOD1, PLOD2, PLXNA1, PLXNA2, PNKD, PNKP, PNP, PNPLA6, PNPLA8, PNPT1, POLG, POLR1A, POLR1C, POLR3A, POLR3B, POMC, POMGNT1, POMK, POMT1, POMT2, POR, PPOX, PPP1R12A, PPP1R15B, PPP2R5D, PPP3CA, PPT1, PRDM8, PREPL, PRF1, PRICKLE1, PRICKLE2, PRIMA1, PRKCSH, PRKDC, PRMT7, PRNP, PRODH, PROKR2, PRRT2, PRSS12, PRUNE1, PSAP, PSAT1, PSEN1, PSPH, PTCH1, PTPN23, PUS1, PUS3, PYGL, PYGM, QDPR, QRSL1, RAB3GAP2, RAD21, RAI1, RANBP2, RAPSN, RARS1, RARS2, RBCK1, RBFOX1, RBPJ, RELN, REPS1, RERE, RFT1, RFX6, RHOBTB2, RIMS1, RIN2, RMND1, RNASEH1, RNASEH2A, RNASEH2B, RNASEH2C, RNF216, RORB, RPGRIP1L, RPIA, RPS6KC1, RRM2B, RSPO1, RTTN, RUSC2, RXYLT1, SACS, SAMD11, SAMD9, SAMHD1, SARS2, SBDS, SCARB2, SCN1A, SCN1B, SCN2A, SCN3A, SCN4A, SCN5A, SCN8A, SCN9A, SCO1, SDHA, SDHB, SDHC, SDHD, SEC23A, SEC24D, SEMA4A, SEPSECS, SERPINI1, SETBP1, SETD5, SGCE, SGSH, SH3TC2, SHH, SHPK, SIK1, SIN3A, SLC10A7, SLC12A1, SLC12A2, SLC12A3, SLC12A5, SLC13A3, SLC13A5, SLC16A1, SLC17A5, SLC18A2, SLC19A1, SLC19A2, SLC19A3, SLC20A2, SLC22A5, SLC25A1, SLC25A12, SLC25A15, SLC25A19, SLC25A3, SLC25A42, SLC27A5, SLC2A2, SLC2A9, SLC30A10, SLC33A1, SLC34A3, SLC35D1, SLC39A8, SLC3A1, SLC46A1, SLC52A2, SLC52A3, SLC5A1, SLC6A1, SLC6A19, SLC6A3, SLC6A5, SLC6A8, SLC6A9, SLC7A13, SLC7A7, SLC7A9, SLC9A6, SMARCA4, SMARCAL1, SMARCC2, SMC1A, SMC3, SMPD1, SNAP29, SNIP1, SNRPB, SNX27, SON, SOX10, SOX2, SOX9, SPART, SPAST, SPECC1L, SPG11, SPG7, SPR, SPRY4, SPTAN1, SPTBN2, SQSTM1, SRA1, SRCAP, SRD5A3, ST3GAL3, STAG1, STAG2, STAMBP, STAR, STAT1, STIL, STX11, STXBP1, STXBP2, SUCLA2, SUCLG1, SUCLG2, SUGCT, SUMF1, SUOX, SURF1, SYNE1, SYNE2, SYNGAP1, SYNJ1, SYT2, SZT2, TACO1, TACR3, TAF2, TANGO2, TARS2, TAT, TBC1D20, TBC1D24, TBCD, TBCK, TCN2, TDRD9, TECPR2, TELO2, TGFB2, TGIF1, TH, THAP11, TIMM50, TM4SF20, TMEM106B, TMEM138, TMEM165, TMEM216, TMEM67, TMEM70, TMTC3, TNK2, TOE1, TOP3A, TPI1, TPP1, TRAP1, TRAPPC11, TRAPPC12, TRAPPC9, TREX1, TRIP11, TRMT10A, TRMT10C, TRMT5, TRRAP, TSC1, TSC2, TSEN34, TSEN54, TSFM, TSPYL1, TTBK2, TTC19, TTPA, TUBA1A, TUBA8, TUBB2A, TUBB4A, TUBGCP6, TUFM, TUSC3, TYR, UBA5, UBE3A, UBE3B, UBE4A, UCP2, UGT1A1, UNC13D, UNC80, UPB1, UQCRB, UQCRC2, UQCRQ, UROD, USH1C, USP7, USP9X, VARS2, VCP, VLDLR, VMA12, VMA22, VPS11, VPS13A, VPS13B, VPS13D, VPS33A, VPS33B, VRK1, WARS2, WDPCP, WDR11, WDR62, WDR73, WNT10A, WNT9B, WWOX, XPNPEP3, XPR1, YME1L1, YWHAE, ZBTB20, ZEB2, ZFYVE26, ZIC1, ZIC2, ZMIZ1, ZMYND11, ZNF143, ZNF335, ZNF423, ZSWIM6
